Paper: PMC3381844
Gene lists read by software from the paper's tables and supplementary files (Rummagene). Names were converted to human gene symbols, whatever the organism studied; row order is not kept.

Column: v1.xml-Table_1-Unnamed_0
Genes (8): SELE, CCL5, IL6, CCL2, IL10, CALCA, IL17A, SELL
